Source: Rummagene, which extracts columns of genes from supplementary tables. Genes are given as human symbols even where the study used another organism, and not in the table's order.

Genes (6): SUCLG2, S100A10, FBN1, SHMT2, PKM, LDHA
Column: js9-111-09560.nxml-Table_2-Gene_symbol

Paper: PMC12695215
